Paper: PMC10286422
Source: Rummagene, which extracts columns of genes from supplementary tables. Genes are given as human symbols even where the study used another organism, and not in the table's order.

Column: 40659_2023_Article_446.pdf-7-Name
Genes (12): BATF CEBPB CEBPD CTCF FOS GATA1 GATA2 GATA3 JUND MYC TAL1 ZNF384

Column: 40659_2023_Article_446.pdf-8-Unnamed_1
Genes (5): BRD4 CBX3 POLR2A RAD21 STAG1
